Paper: PMC3847080
Gene lists read by software from the paper's tables and supplementary files (Rummagene). Names were converted to human gene symbols, whatever the organism studied; row order is not kept.

Column: pone.0081859.pdf-4-Symbol
Genes (23): ACAN ADGRF5 AIF1L C1QL3 CADM3 CXCL5 ESM1 F11R GJA5 GRIK2 IL13RA2 ITGA8 MMP7 NEBL NPTX1 NRCAM OXTR PCDH10 PF4 SGCA SORBS1 VNN1 WFDC1
